Paper: PMC9916805
Gene lists read by software from the paper's tables and supplementary files (Rummagene). Names were converted to human gene symbols, whatever the organism studied; row order is not kept.

Column: ijms-24-01973.nxml--Biomarker
Caption: Reuters version 12.0.0.2401. The findings of relevant studies are summarized in Table 1 and **Table 2**  Summary of IHC biomarkers associated with chemoresistance and prognosis in HGSOC and OCCCSubtype—High-Grade Serous Ovarian Cancer (HGSOC)CD133IGF-1RPGD2ERCC1Aldh1a1HNF-1βFOXP3TNFR2STAT3MAD2Subtype—Ovarian Clear Cell Carcinoma (OCCC)GPC3HOXA10ARID1A
Genes (8): FOXP3, ARID1A, HOXA10, PROM1, ERCC1, TNFRSF1B, GPC3, STAT3
